Gene lists read by software from the paper's tables and supplementary files (Rummagene). Names were converted to human gene symbols, whatever the organism studied; row order is not kept.

Genes (1237): AATF ABCA4 ABCB4 ABCE1 ABL1 ACKR1 ACKR2 ACKR3 ACOX1 ACTL6A ACVR1 ACVR2B ADAM10 ADAM12 ADAM9 ADAMTS13 ADAMTS5 ADCYAP1 ADIPOQ ADORA2A ADRB1 AFM AGER AGT AGTR1 AGTR2 AGXT AHNAK AHR AIM2 AKIRIN1 AKT1 AKT2 ALDH1A2 ALDH3A1 ALDH3A2 ALX4 ALYREF AMBN AMD1 AMER1 AMOT AMOTL1 AMOTL2 ANGPT2 ANLN ANXA1 ANXA2 ANXA5 AP1M1 AP2A2 AP2M1 APAF1 APC APCS APOC1 APOE APP AQP11 AR ARHGAP1 ARHGAP18 ARHGDIG ARID1A ARMC10 ARNT2 ASXL1 ASXL2 ATF4 ATG7 ATM ATOH1 ATP2B2 ATP7B AVPR1A AXL AZGP1 B2M B4GALNT1 BAG1 BARX2 BAX BCAS2 BCL2L1 BCL2L12 BCL6 BCOR BDNF BGLAP BHLHE40 BID BIRC5 BMP10 BMP2 BMP4 BMP6 BMP7 BMPR1B BMX BOP1 BRCA1 BRCA2 BRD7 BRF1 BRIP1 BSCL2 BTG2 BTK BTNL2 BUB3 C1QA C3 C5AR1 CABLES1 CACNA1A CACNA1C CALCA CALCR CALR CARM1 CASP3 CASP9 CASR CAT CAV1 CAV3 CAVIN1 CBFA2T3 CBFB CBLB CBLC CBX1 CBX3 CBX5 CBX7 CCL18 CCL20 CCN1 CCN2 CCN5 CCNA2 CCND1 CCNE1 CCNH CCNI CCNK CCR1 CCR2 CCT5 CD2 CD28 CD38 CD40 CD40LG CD44 CDC73 CDCA2 CDCP1 CDH1 CDH13 CDH2 CDK19 CDK2 CDK9 CDKL2 CDKN1A CDKN1B CDKN2A CDKN3 CDT1 CDX2 CEBPA CEBPB CEBPD CEBPE CELA1 CELA2A CFLAR CFTR CGAS CGGBP1 CHD4 CHD5 CHEK1 CHI3L1 CHL1 CHUK CIITA CINP CIP2A CITED2 CLCA2 CLDN1 CLDN7 CLEC11A CLEC12A CLOCK CLTC CLU CMA1 CNDP2 CNOT3 CNOT7 CNR1 CNTF COL1A2 COL4A3 COL5A1 COLQ COMP COP1 COPS5 COX4I1 COX6A2 CPXM1 CR1L CREB1 CREBBP CREM CRTAP CRYAB CSF1 CSF1R CSF2 CSF3 CST5 CTBP1 CTCF CTDSPL CTNNB1 CTSG CUL3 CUL4A CUL9 CUX1 CUX2 CX3CL1 CXCL8 CXXC1 CXXC4 CYB5R4 CYBB CYGB CYP19A1 CYP1A1 CYP1A2 CYP1B1 DAB2IP DCN DDIT3 DDR1 DDX17 DDX24 DDX4 DDX43 DDX5 DES DESI2 DHCR24 DHX36 DHX8 DICER1 DIO3 DKC1 DKK1 DLGAP1 DMD DMP1 DMTF1 DNAJA4 DNAJB4 DNAJB6 DNASE1L3 DNMT1 DNMT3A DNMT3B DNMT3L DPYSL2 DSC2 DSPP DTX2 DUOX2 DUSP1 DUSP11 DUX4 DYNLL1 DYSF EBF4 EBI3 ECM1 ECSIT ECT2 EDN1 EDNRA EDNRB EEF1A1 EEF1G EEF2K EFEMP2 EGF EGFR EGR1 EHMT1 EID2 EIF2B5 EIF4E EIF5A ELAC2 ELANE ELAVL1 ELF4 ELL ELOA ELOVL3 EOMES EP300 EPC1 EPO ERAP1 ERBB2 ERBB3 ERBB4 ERBIN ESR1 ESR2 ETS1 ETS2 ETV4 ETV5 ETV6 EXOC3L1 EYA2 EYA3 F2 F2R F7 FAF1 FAS FAT1 FBXL12 FBXL17 FBXL2 FBXL5 FECH FEZF1 FFAR3 FGF1 FGF10 FGF13 FGF19 FGF2 FGF7 FGFR1 FGFR2 FGFR3 FGFR4 FH FHIT FKBP10 FKBPL FLOT1 FLT3 FMOD FN1 FOLR1 FOS FOSB FOSL1 FOSL2 FOXA1 FOXA2 FOXC1 FOXF2 FOXM1 FOXO1 FOXO3 FOXO4 FOXO6 FOXP1 FOXP3 FOXQ1 FSTL3 FXYD1 FZD8 FZD9 GABARAP GABARAPL1 GABARAPL2 GADD45B GALR2 GAS1 GATA4 GBP2 GDF15 GDF2 GFAP GFI1 GFRA1 GIP GJA1 GLI1 GLIPR2 GLIS2 GNA15 GNAQ GNL1 GNL2 GNL3 GNL3L GPD1 GPLD1 GREM1 GRIN3A GRPR GSN H1-3 HAND2 HAS1 HAS2 HAS3 HASPIN HBEGF HBP1 HDAC1 HDAC3 HDAC4 HDAC7 HDAC8 HDLBP HES6 HEXIM1 HEY1 HEY2 HGF HIF1A HIPK2 HLX HMG20A HMGA1 HNF1B HNF4A HNRNPA2B1 HNRNPAB HNRNPK HNRNPL HNRNPLL HOPX HOXA10 HOXA7 HOXA9 HOXB1 HOXB13 HOXC8 HOXD10 HPGD HPS1 HRAS HRG HSF1 HSPA9 HSPG2 HTT ICMT ID1 ID2 ID3 ID4 IFI16 IFI30 IFNA2 IFNAR1 IFNB1 IFNE IFNG IFNGR1 IFNL1 IFNLR1 IGF1 IGF1R IGF2 IGF2BP1 IGF2BP3 IGFBP2 IHH IKBKB IKBKE IKBKG IKZF1 IKZF2 IL10 IL10RA IL11 IL11RA IL13 IL15 IL15RA IL17A IL17B IL1A IL1B IL1RN IL2 IL21 IL27 IL3 IL31 IL33 IL34 IL4 IL5 IL6 IL6ST ILF3 ILK ING3 ING5 INHBA INHBB INSIG1 INSR IRAK3 IRF1 IRF2 IRF3 IRF5 IRF8 IRF9 IRGM IRS1 ISLR ITGA11 ITGA5 ITGAM ITGAV ITGB1 ITGB1BP1 ITGB8 ITGBL1 ITK JADE1 JAG1 JARID2 JUN JUNB JUND KAT2B KAT7 KCNJ10 KCNJ2 KCNK13 KCNQ4 KDM1A KDM5A KDM5B KDM6B KDR KHDRBS2 KIT KITLG KLF1 KLF11 KLF16 KLF17 KLF2 KLF3 KLF4 KLF6 KLF7 KLK4 KLRC2 KRAS L2HGDH LAMC1 LARP1 LASP1 LCAT LCN2 LDB1 LDLR LEF1 LEP LEPR LGALS1 LGALS3 LIF LIMA1 LIN28A LIPE LLGL2 LMNA LMNB1 LMO2 LOX LOXL1 LPIN1 LRP1 LRP6 LRP8 LTBR LYN MACROH2A1 MAFB MAGEA4 MAGED1 MAOA MAP2K1 MAP2K2 MAP2K4 MAP2K6 MAP3K1 MAP3K14 MAP3K21 MAP3K5 MAP3K7 MAPK1 MAPK11 MAPK14 MAPK3 MAPK8 MAPK9 MAPT MARCHF3 MAT1A MAT2A MAT2B MAX MAZ MBD3 MBNL3 MC3R MCRS1 MDC1 MDFI MDM2 MDM4 MECOM MECP2 MED13 MED13L MEF2C MEF2D MEFV MELK MET MEX3A MFAP2 MITF MKI67 MKNK1 MLLT11 MMP1 MMP2 MMP9 MOAP1 MOV10L1 MRAS MRPS18B MRTFA MRTFB MSRA MSTN MSX1 MTOR MTUS1 MUC4 MUCL1 MUSK MYBL2 MYC MYCN MYD88 MYF5 MYF6 MYL2 MYLK2 MYOC MYOCD MYOD1 MYOG N4BP2L2 NAB2 NACA NAE1 NAGLU NAP1L2 NASP NBN NCF1 NCOA2 NCOA3 NCOR1 NCOR2 NCSTN NDN NEB NEDD9 NEFL NEK10 NEK2 NEK4 NELFB NEUROD1 NEUROG1 NF2 NFAT5 NFE2L3 NFIL3 NFKB1 NFKB2 NFKBIA NFYA NFYB NGF NGFR NGLY1 NHLH2 NKX2-1 NKX2-3 NKX2-5 NLRC5 NME1 NME3 NOC2L NOG NOS2 NOTCH1 NOX4 NPC1 NPSR1 NQO1 NR1H2 NR1H3 NR1H4 NR3C1 NR3C2 NR4A1 NR4A3 NR5A2 NR6A1 NRAS NRF1 NRG1 NRP2 NSA2 NSD3 NSUN6 NT5E NTRK1 NTRK2 NUDT16L1 NUDT2 NUMB NUP98 NXF1 OGA OGT OLA1 OR51E1 OSM OSMR PABPN1 PADI4 PAF1 PAK1 PAK2 PARP1 PARP9 PARPBP PASK PAX3 PAX8 PAXIP1 PBX1 PCBP4 PCM1 PCSK9 PDE3A PDLIM1 PDLIM2 PDPN PDX1 PDZD2 PEBP4 PEMT PES1 PEX2 PFN1 PGAM1 PGR PIAS1 PIAS2 PIERCE1 PIK3C3 PIK3CG PIK3R1 PIN1 PITX2 PKNOX1 PKNOX2 PLA2G10 PLA2G2A PLA2G2D PLAA PLAC8 PLAU PLCB1 PLCG2 PLD1 PLEC PLEKHO1 PLIN1 PLIN2 PLK1 PLK3 PLN PLSCR1 PMEPA1 PML PNN PNPLA2 PNPLA8 PNPT1 PODXL POLDIP3 POLG2 POLR2A POLR2M PON1 POR POU5F1 PPARA PPARD PPARG PPARGC1A PPID PPIF PPIG PPP1R13B PPP2CA PPP3CA PPP3CB PRAME PRDM1 PRDM16 PRDM4 PRKAG3 PRKAR2A PRKCD PRKCQ PRKDC PRKG1 PRL PRPF19 PRPF31 PRPF8 PSEN1 PSEN2 PSMB11 PTEN PTGER2 PTGES PTGS2 PTH PTH1R PTK2 PTP4A1 PTPMT1 PTPN11 PTPN23 PTPN6 PTPRA PTPRCAP PTTG1 PTX3 PVALB PYHIN1 QKI RAB11FIP1 RAB27A RACGAP1 RACK1 RAD21 RAD51AP1 RAD51C RAD9A RADIL RAF1 RALB RAMP3 RAP1A RAPGEF4 RARA RASSF1 RASSF3 RASSF7 RASSF8 RB1 RB1CC1 RBBP8 RBL1 RBL2 RBM3 RBM5 RBPJ RC3H1 RCE1 REL RELA RELB RET RETNLB REV1 RFFL RFX5 RFXANK RFXAP RGS2 RGS4 RHO RHOA RHOBTB2 RHOH RLIM RNASEH2A RNASEH2B RND3 RNF126 RNF144B RNF20 RNF31 RNF34 RNF40 ROCK1 ROR1 RORA RPL13A RPL37 RPL9 RPS15 RPS19 RPS20 RPS4Y1 RPS6KB1 RRP1B RSU1 RUNX1 RUNX2 RUNX3 RXRA RXRB S100A10 S100A11 S100A4 S100A8 S100A9 SAA1 SAFB SALL2 SALL4 SAMD4A SATB1 SAV1 SBDS SCAP SCARB1 SCGB3A2 SCML2 SDHA SEMA7A SENP1 SENP3 SERPINB5 SERPINE1 SERPINE2 SETD3 SF3B1 SFN SFRP4 SFTPC SH2B3 SHOX SIGLEC8 SIM1 SIRT1 SIRT6 SIX4 SIX5 SKI SKIL SKP2 SLC12A6 SLC1A5 SLC22A5 SLC25A13 SLC29A1 SLC39A4 SLC3A2 SLC4A1 SLC9A3 SLU7 SMAD2 SMAD3 SMAD4 SMAD7 SMARCA1 SMARCA4 SMARCA5 SMARCB1 SMARCD1 SMARCD3 SMC3 SMO SNAI1 SNAI2 SNCA SND1 SNRNP70 SNRPA1 SOAT1 SOCS1 SOD1 SOD2 SORT1 SOX2 SOX4 SOX9 SP1 SP110 SPAG9 SPDEF SPI1 SPIB SPP1 SPRED2 SPTBN2 SPZ1 SRC SRCAP SREBF1 SRF SRGN SRRM1 SRSF1 SRSF2 SSB ST6GALNAC1 ST8SIA1 STAT1 STAT3 STAT4 STAT5A STAT5B STAT6 STEAP3 STING1 STK40 STS STUB1 STX3 SUCNR1 SUPT16H SUV39H1 SYF2 SYK SYNM SYVN1 TAB1 TACC3 TADA3 TAF3 TAF6 TARDBP TBK1 TBPL2 TBX5 TBXT TCF21 TCF3 TCF4 TCF7L2 TCL1A TCP1 TEAD1 TEAD2 TEAD3 TEAD4 TERF1 TERT TET2 TFAP2A TFAP2C TFAP4 TFRC TGFA TGFB1 TGFB1I1 TGFB2 TGFB3 TGFBR1 TGFBR2 TGM2 THBS1 THBS4 THRA THY1 TIAM1 TIAM2 TIMP1 TLR2 TLR3 TLR4 TLR7 TLR9 TMPO TNF TNFRSF14 TNFRSF9 TNFSF11 TNFSF12 TNFSF13B TNIP1 TNRC6A TOP3A TOPBP1 TOPORS TP53 TP73 TPH1 TPPP2 TRAF3IP2 TRAP1 TRB TRD TREM2 TRERF1 TREX1 TRG TRIM24 TRIM29 TRIM63 TRMT13 TRPC1 TRPV4 TSC2 TSPYL2 TTC5 TUBB1 TUBG1 TWIST1 TWIST2 TYMS TYROBP U2AF2 UBA1 UBD UBE2E1 UBL5 UCP1 UHRF1 UIMC1 UPF1 UPF2 USF1 USF2 USP1 USP19 USP2 USP22 USP28 USP39 USP42 USP7 UTS2 UXT VAV3 VCAM1 VCAN VDR VEGFA VHL VTN WDR13 WDR82 WNT1 WNT11 WNT16 WNT3 WNT3A WNT5A XPO7 XRCC5 YAP1 YBX1 YEATS4 YES1 YY1 ZBTB10 ZBTB16 ZBTB33 ZBTB49 ZBTB5 ZBTB7A ZBTB7C ZBTB8A ZC3H12C ZDHHC2 ZEB1 ZEB2 ZFHX3 ZFP36 ZFP57 ZFYVE16 ZMAT3 ZMIZ2 ZMPSTE24 ZNF100 ZNF106 ZNF140 ZNF148 ZNF202 ZNF217 ZNF254 ZNF281 ZNF346 ZNF350 ZNF395 ZNF429 ZNF43 ZNF431 ZNF451 ZNF521 ZNF528 ZNF652 ZNF665 ZNF708 ZNF85 ZNF91
Column: jci-135-173354-s269.xlsx-Upstream_Reg_Analysis_5_weeks-2000-2022_QIAGEN_All_rights_reserved

Genes (656): ABCA1 ABCA4 ABCB4 ACOX1 ADAM12 ADAM15 ADAM17 ADAM19 ADAM21 ADAMTS12 ADAMTS13 ADAMTS5 ADCYAP1 ADIPOQ ADRA1A ADRA1B ADRA1D AEBP1 AFM AGT AGTR1 AGXT AHR AIF1 AKT1 ALDH1A2 ALOX12 ALYREF AMBRA1 ANGPT2 ANTXR2 ANXA1 APCS APOE APOM APP AR ARHGAP31 ARHGAP5 ARHGDIG ARID1A ARNT2 ATF3 ATF4 ATG5 ATG7 ATN1 ATP6AP2 ATP7B AVP B4GALNT1 BARX2 BCL10 BCL2L1 BCL6 BCL6B BCOR BHLHE40 BIRC5 BMP10 BMP7 BMX C1QA C1QTNF1 C3 C5 C5AR1 C9 CACNA1C CALCA CALR CBX7 CCL18 CCL20 CCL5 CCN1 CCN2 CCN4 CCN5 CCR2 CCR9 CD24 CD38 CD44 CD46 CD53 CD70 CDCP1 CDH1 CDKL2 CDKN1A CDKN2A CEBPB CEBPE CFB CFD CFI CHD4 CHI3L1 CHUK CIITA CITED2 CLCA2 CLDN7 CLEC11A CLEC1B CLEC4G CLEC4M CMA1 CNDP2 CNTF COL3A1 COL4A3 COL5A1 COL9A1 COLQ COMP COP1 COX4I1 CPXM1 CR1 CR1L CREB1 CREB3 CSDE1 CSF1 CSF2 CSF3 CSF3R CTCF CTNNAL1 CTNNB1 CTSG CX3CL1 CXCL12 CXCL16 CXCL5 CXCL8 CYB5R4 CYBA CYP19A1 CYP1A1 CYP1A2 CYP1B1 CYP4A11 DAB2IP DCN DDR1 DDX17 DDX25 DHCR24 DICER1 DIRAS3 DKC1 DLC1 DMD DMP1 DNAJA4 DNMT1 DPYSL2 DRD1 DSC2 DSCAM DSP DSPP DUSP1 DYSF ECM1 EDNRA EEF1A1 EGF EGFR EGR1 EHMT1 ELAVL1 ELF3 ELN ELOVL3 EOMES EPRS1 ERBB2 ERBB3 ERBB4 ERCC4 ESR2 ESRP1 ETS1 ETV5 EZH2 F2R FAS FAT1 FBN1 FBXL5 FCGR1A FERMT2 FGF1 FGF10 FGF2 FGF7 FGFR1 FGFR2 FKBP10 FN1 FOLR1 FOS FOSL1 FOXA1 FOXA2 FOXN1 FOXO3 FOXO4 FOXQ1 FRS2 FZD7 FZD8 GAB1 GADD45B GALNT3 GALNT6 GAST GATA4 GBP2 GFAP GLI1 GLIS2 GLS GNA15 GNE GPD1 GPI GPR132 GPRC5A GPX8 GSN HAND2 HAS1 HAS2 HDAC1 HDAC8 HGF HIF1A HIVEP3 HLA-DQB1 HLX HMGA1 HMMR HNF1A HNF1B HNF4A HNRNPA2B1 HNRNPAB HOXA10 HOXB1 HOXD10 HPN HPS1 HRAS HRG HSF1 HSP90AA1 HTT IDH1 IDH2 IFI30 IFNG IFNGR1 IFNL1 IGF1 IGF1R IGF2BP1 IGF2BP3 IGF2R IGFBP2 IHH IKBKB IKBKG IL10 IL10RA IL11 IL11RA IL13 IL13RA2 IL19 IL1A IL1B IL1RN IL2 IL3 IL33 IL4 IL5 IL6 IL9 ILF3 ILK INHA INSIG1 IRF1 IRF2 IRF8 IRS1 ITGA3 ITGA5 ITGB1 ITGB2 ITGB3 ITGB6 ITGB8 ITGBL1 JUN JUNB JUND KDM1A KHDRBS1 KIT KLF17 KLF4 KLF6 KLHL42 KPNA2 KRAS L2HGDH LAMA4 LAMC1 LAMP2 LAMTOR5 LASP1 LCN2 LDB1 LDLR LECT2 LEF1 LGALS1 LGALS3 LGALS3BP LIF LIPE LMNA LMNB1 LMO2 LONP1 LOXL2 LPAR2 LRP1 MACROH2A1 MAP2K1 MAP2K7 MAPK1 MAPK10 MAPK3 MAPT MARCHF5 MAS1 MBD3 MBNL1 MBNL3 MCAM MECP2 MED28 MEF2C MEF2D MEFV MET MEX3A MFAP4 MFGE8 MIA MITF MKNK1 MKX MLLT11 MMP1 MMP2 MRTFB MSI2 MTF1 MYC MYCN MYD88 MYF6 MYL2 MYO1C MYOC MYOCD NAB2 NAGLU NCF1 NCOR2 NDST1 NDST2 NEDD4 NEDD9 NEFL NELFB NET1 NEUROD2 NEUROG1 NFAT5 NFE2L2 NFKB1 NFKB2 NFKBIA NKX3-2 NOS3 NOX4 NPC1 NPPB NPR1 NR1H2 NR1H3 NR1H4 NR3C1 NR3C2 NR4A1 NR4A2 NR4A3 NR5A2 NRAS NRBP2 NRDE2 NREP NRG1 NRP2 NUMB NXF1 OGA OSM P2RY1 PARP9 PBX2 PCBP1 PCSK9 PDE4A PDE4D PDGFB PDGFRB PDPN PDX1 PECAM1 PFN1 PGR PIM3 PIN1 PKIA PKP2 PLA2G2A PLA2G5 PLAU PLCG2 PLPP3 PMP22 POLR3G POR PPARA PPARD PPARG PPARGC1A PPIF PPP1R15B PPP1R1B PPP2R5E PPP3CA PRAME PRDM1 PRDX1 PRF1 PRKG1 PRL PRNP PSEN1 PSEN2 PSMB11 PSMC3IP PTBP1 PTBP3 PTEN PTGER1 PTGES PTGS2 PTH PTHLH PTK2 PTP4A1 PTPN6 PVALB QKI RAB27A RAC1 RAC2 RAD51AP1 RAF1 RANBP2 RASSF1 RASSF8 RBFOX1 RBM17 RBM3 RCE1 RELA RETNLB RFXAP RGCC RHO RHOA RHOJ RLIM ROCK1 RORA RSPO1 RUNX2 RUNX3 RXRA RXRB RYK S100A10 S100A8 S100A9 S100P S1PR3 SAA1 SAV1 SBDS SCAP SCGB1A1 SCGB3A2 SCIN SCNN1B SDHB SEMA7A SF1 SFTPC SH3BP2 SH3KBP1 SIM1 SIRT1 SIRT6 SLC18A2 SLC25A13 SLC39A4 SLC4A1 SLC6A2 SLC7A5 SLC9A3 SMAD2 SMAD3 SMAD7 SMARCA4 SMARCA5 SMARCB1 SMARCD3 SMC3 SMURF2 SNAI1 SNCA SOD1 SOX11 SOX4 SOX9 SPDEF SPI1 SPIB SPP1 SPZ1 SRC SRD5A2 SREBF1 SRRM1 SRSF3 SSB ST6GAL1 ST8SIA1 STAT1 STAT3 STAT4 STAT6 STEAP3 STK40 SUCNR1 TARDBP TBX5 TBXT TCF7L2 TCIRG1 TCL1A TEAD1 TEAD2 TEAD3 TEAD4 TENM1 TFAP2A TFAP4 TFCP2 TFRC TGFB1 TGFB2 TGFB3 TGFBR1 TGFBR3 TGM2 THBS1 THRB TLR2 TLR4 TLR7 TMPO TNF TNFRSF14 TP53 TP63 TP73 TRAF3IP2 TRAP1 TRIM24 TRIM29 TRPM7 TSC2 TSC22D1 TWIST1 TWIST2 TXK UBA1 UBD USF1 USP1 USP22 VASP VCAM1 VCAN VWF WNT1 WNT3 WNT3A WNT5B WWTR1 XRCC5 XRCC6 YES1 ZBTB33 ZEB1 ZFP36 ZIC2 ZMAT3 ZMIZ2 ZNF100 ZNF106 ZNF202 ZNF254 ZNF429 ZNF43 ZNF431 ZNF528 ZNF665 ZNF708 ZNF85 ZNF91
Column: jci-135-173354-s269.xlsx-Upstream_Reg_Analysis_25_weeks-2000-2022_QIAGEN_All_rights_reserved

Genes (2217): AATF ABCA1 ABCA2 ABCA4 ABCB4 ABCB7 ABCE1 ABI1 ABL1 ABLIM1 ABLIM2 ABLIM3 ABRA ACACB ACE2 ACER3 ACKR1 ACKR2 ACKR3 ACO1 ACOX1 ACP1 ACSL3 ACTA2 ACTB ACTC1 ACTG1 ACTL6A ACTN4 ACVR1 ACVR1C ACVR2B ACVRL1 ADA ADAM10 ADAM12 ADAM15 ADAM17 ADAM19 ADAM21 ADAM9 ADAMTS12 ADAMTS13 ADAMTS5 ADCYAP1 ADIPOQ ADORA2A ADRA1A ADRA1B ADRA1D ADRB1 ADRB3 AEBP1 AFM AFP AGER AGK AGPAT2 AGR2 AGT AGTR1 AGTR2 AGXT AHNAK AHR AIF1 AIM2 AKAP13 AKIRIN1 AKR1B1 AKT1 AKT2 ALB ALDH1A2 ALDH3A1 ALDH3A2 ALOX12 ALOX15 ALOX5 ALX4 ALYREF AMBN AMBRA1 AMD1 AMER1 AMH AMOT AMOTL1 AMOTL2 ANGPT2 ANGPTL3 ANK2 ANKS1A ANLN ANO1 ANTXR2 ANXA1 ANXA2 ANXA5 AP1M1 AP2A1 AP2A2 AP2M1 AP4E1 APAF1 APBA1 APBA2 APBB1 APC APCS APEX1 APH1A APLN APOB APOC1 APOE APOM APP AQP11 AR ARAF ARCN1 ARF3 ARFGEF2 ARHGAP1 ARHGAP18 ARHGAP31 ARHGAP5 ARHGDIG ARHGEF11 ARHGEF12 ARHGEF17 ARHGEF28 ARID1A ARID1B ARID5B ARMC10 ARNT ARNT2 ASXL1 ASXL2 ATE1 ATF1 ATF2 ATF3 ATF4 ATF6 ATF7IP ATG5 ATG7 ATM ATN1 ATOH1 ATP1A2 ATP2A2 ATP2B2 ATP5IF1 ATP6AP2 ATP7A ATP7B ATXN3 AURKA AVP AVPR1A AXL AZGP1 AZIN1 B2M B4GALNT1 BACE2 BACH1 BAG1 BAG6 BAHCC1 BAK1 BARX2 BATF2 BAX BCAP31 BCAR1 BCAS2 BCL10 BCL2 BCL2L1 BCL2L12 BCL3 BCL6 BCL6B BCOR BDNF BGLAP BHLHE40 BID BIN1 BIRC5 BMP1 BMP10 BMP2 BMP4 BMP6 BMP7 BMPER BMPR1B BMPR2 BMX BNIP3L BOP1 BORCS8-MEF2B BRCA1 BRCA2 BRD2 BRD4 BRD7 BRF1 BRIP1 BSCL2 BSG BTBD7 BTG1 BTG2 BTK BTNL2 BTRC BUB3 C1QA C1QL1 C1QTNF1 C3 C3AR1 C5 C5AR1 C9 CABIN1 CABLES1 CACNA1A CACNA1C CALCA CALCR CALHM1 CALR CAMK4 CARM1 CASP1 CASP3 CASP9 CASQ2 CASR CAT CAV1 CAV2 CAV3 CAVIN1 CBFA2T3 CBFB CBL CBLB CBLC CBX1 CBX3 CBX5 CBX7 CCK CCKAR CCKBR CCL18 CCL2 CCL20 CCL5 CCN1 CCN2 CCN3 CCN4 CCN5 CCNA1 CCNA2 CCNC CCND1 CCNE1 CCNH CCNI CCNK CCR1 CCR2 CCR9 CCT5 CD160 CD2 CD24 CD244 CD28 CD36 CD38 CD40 CD40LG CD44 CD46 CD47 CD53 CD70 CD82 CD99 CDC42 CDC73 CDCA2 CDCP1 CDH1 CDH13 CDH2 CDK1 CDK19 CDK2 CDK5 CDK5R1 CDK5R2 CDK9 CDKL2 CDKN1A CDKN1B CDKN2A CDKN3 CDON CDT1 CDX2 CEBPA CEBPB CEBPD CEBPE CEBPZ CELA1 CELA2A CFB CFD CFI CFL1 CFLAR CFTR CGA CGAS CGGBP1 CHD4 CHD5 CHEK1 CHEK2 CHI3L1 CHL1 CHMP4C CHRM1 CHRM2 CHRM3 CHRM4 CHRNA7 CHUK CIITA CINP CIP2A CISD1 CITED1 CITED2 CKAP4 CLCA2 CLCN5 CLDN1 CLDN7 CLEC11A CLEC12A CLEC1B CLEC4G CLEC4M CLN5 CLOCK CLTC CLU CMA1 CMKLR1 CMYA5 CNBP CNDP2 CNOT3 CNOT7 CNR1 CNR2 CNTF CNTNAP1 COL14A1 COL18A1 COL1A1 COL1A2 COL2A1 COL3A1 COL4A3 COL5A1 COL9A1 COLGALT1 COLQ COMP COP1 COPS5 COX4I1 COX6A2 CPXM1 CR1 CR1L CRB2 CREB1 CREB3 CREB3L1 CREBBP CREM CRTAP CRYAB CSDE1 CSF1 CSF1R CSF2 CSF2RA CSF2RB CSF3 CSF3R CSHL1 CSK CSNK1E CSNK2A1 CST3 CST5 CTBP1 CTCF CTDSPL CTF1 CTNNAL1 CTNNB1 CTR9 CTSB CTSD CTSG CTSS CUL3 CUL4A CUL9 CUX1 CUX2 CX3CL1 CX3CR1 CXCL12 CXCL16 CXCL5 CXCL8 CXCR3 CXCR4 CXXC1 CXXC4 CYB5R4 CYBA CYBB CYGB CYP19A1 CYP1A1 CYP1A2 CYP1B1 CYP2C9 CYP4A11 DAB2IP DACH1 DCN DDB1 DDIT3 DDR1 DDR2 DDX1 DDX17 DDX20 DDX24 DDX25 DDX4 DDX43 DDX5 DEF6 DERL1 DES DESI2 DGCR8 DHCR24 DHX36 DHX8 DICER1 DIO1 DIO2 DIO3 DIRAS3 DKC1 DKK1 DLC1 DLGAP1 DLST DLX2 DMD DMP1 DMTF1 DNAJA4 DNAJB4 DNAJB6 DNASE1L3 DNM2 DNMT1 DNMT3A DNMT3B DNMT3L DOT1L DPP4 DPYSL2 DRD1 DRD2 DSC2 DSCAM DSP DSPP DTX2 DUOX2 DUSP1 DUSP11 DUSP5 DUX4 DYNLL1 DYSF E2F1 E2F3 EBF1 EBF2 EBF4 EBI3 ECE1 ECE2 ECM1 ECSIT ECT2 EDN1 EDN3 EDNRA EDNRB EEF1A1 EEF1G EEF2K EFEMP2 EGF EGFR EGR1 EGR2 EGR3 EHD2 EHMT1 EHMT2 EID2 EIF2AK2 EIF2B2 EIF2B5 EIF4E EIF4G2 EIF5A ELAC2 ELANE ELAVL1 ELF3 ELF4 ELK1 ELK3 ELK4 ELL ELN ELOA ELOVL2 ELOVL3 EMP2 ENG ENPP2 ENTPD5 ENTPD7 EOMES EP300 EPAS1 EPC1 EPCAM EPGN EPHB1 EPHB4 EPN3 EPO EPRS1 ERAP1 ERBB2 ERBB3 ERBB4 ERBIN ERCC2 ERCC4 ERN1 ESR1 ESR2 ESRP1 ESRRA ESRRG ETS1 ETS2 ETV1 ETV4 ETV5 ETV6 EWSR1 EXOC3L1 EXOC5 EXOSC10 EYA2 EYA3 EZH2 F10 F2 F2R F2RL1 F2RL3 F3 F7 FA2H FABP1 FABP5 FADD FAF1 FAM120B FAM3B FANCA FANCD2 FANK1 FAS FASN FAT1 FBLN2 FBN1 FBXL12 FBXL17 FBXL2 FBXL20 FBXL5 FBXO25 FBXW7 FCGR1A FECH FERMT2 FEV FEZF1 FFAR3 FGF1 FGF10 FGF12 FGF13 FGF14 FGF18 FGF19 FGF2 FGF21 FGF4 FGF7 FGFR1 FGFR2 FGFR3 FGFR4 FH FHIT FHL2 FILIP1 FKBP10 FKBP5 FKBPL FKRP FLI1 FLOT1 FLT1 FLT3 FMOD FMR1 FN1 FNDC5 FOLR1 FOS FOSB FOSL1 FOSL2 FOXA1 FOXA2 FOXC1 FOXC2 FOXF2 FOXM1 FOXN1 FOXO1 FOXO3 FOXO4 FOXO6 FOXP1 FOXP3 FOXQ1 FRAT1 FRMD6 FRS2 FSCN1 FST FSTL3 FTMT FXYD1 FZD7 FZD8 FZD9 G6PD GAB1 GAB2 GABARAP GABARAPL1 GABARAPL2 GABRG2 GAD1 GADD45A GADD45B GADD45G GAL GALNT3 GALNT6 GALR2 GAPDH GAS1 GAS2L3 GAST GATA4 GATA6 GBP2 GCG GCLC GCLM GCNT1 GDF11 GDF15 GDF2 GDNF GFAP GFI1 GFRA1 GFRA2 GFUS GGA1 GGA3 GH1 GHR GHRH GHRL GIMAP1-GIMAP5 GIP GJA1 GLI1 GLIPR2 GLIS2 GLS GNA12 GNA13 GNA15 GNAI2 GNAQ GNE GNL1 GNL2 GNL3 GNL3L GNRH1 GNRH2 GPD1 GPER1 GPHA2 GPHB5 GPI GPLD1 GPR132 GPRC5A GPRC6A GPX1 GPX8 GRAP GREB1 GREM1 GRIN3A GRN GRP GRPR GSAP GSK3B GSN GTF2I H1-1 H1-3 H1-6 H2AX H2AZ1 HAND1 HAND2 HAS1 HAS2 HAS3 HASPIN HBEGF HBP1 HCRT HDAC1 HDAC2 HDAC3 HDAC4 HDAC5 HDAC6 HDAC7 HDAC8 HDAC9 HDGF HDLBP HES1 HES3 HES6 HEXIM1 HEY1 HEY2 HFE HGF HIF1A HILPDA HINT2 HIPK2 HIVEP3 HLA-DQB1 HLX HM13 HMG20A HMGA1 HMGB1 HMMR HMOX1 HMOX2 HNF1A HNF1B HNF4A HNRNPA2B1 HNRNPAB HNRNPD HNRNPK HNRNPL HNRNPLL HOPX HOXA10 HOXA11 HOXA4 HOXA5 HOXA7 HOXA9 HOXB1 HOXB13 HOXB8 HOXC8 HOXD10 HOXD3 HP HPGD HPN HPS1 HRAS HRG HSD11B2 HSF1 HSP90AA1 HSPA4 HSPA5 HSPA9 HSPB1 HSPG2 HTATIP2 HTT IBSP ICAM1 ICMT ID1 ID2 ID3 ID4 IDE IDH1 IDH2 IFI16 IFI30 IFITM3 IFNA2 IFNAR1 IFNB1 IFNE IFNG IFNGR1 IFNL1 IFNLR1 IFRD1 IFT88 IGF1 IGF1R IGF2 IGF2BP1 IGF2BP3 IGF2R IGFBP2 IGFBP4 IGFBP5 IGFBP7 IHH IK IKBKB IKBKE IKBKG IKZF1 IKZF2 IL10 IL10RA IL11 IL11RA IL13 IL13RA2 IL15 IL15RA IL17A IL17B IL17RA IL19 IL1A IL1B IL1R1 IL1RN IL2 IL21 IL27 IL2RA IL2RB IL2RG IL3 IL31 IL32 IL33 IL34 IL4 IL5 IL6 IL6R IL6ST IL9 ILF3 ILK ING3 ING5 INHA INHBA INHBB INPP5K INS INSIG1 INSR INTS11 IPMK IRAK3 IRAK4 IREB2 IRF1 IRF2 IRF2BP1 IRF3 IRF5 IRF8 IRF9 IRGM IRS1 IRS2 ISLR ITGA1 ITGA11 ITGA2 ITGA3 ITGA5 ITGA9 ITGAM ITGAV ITGB1 ITGB1BP1 ITGB2 ITGB3 ITGB5 ITGB6 ITGB8 ITGBL1 ITIH5 ITK ITM2B ITM2C ITPRID2 JADE1 JAG1 JAK1 JAK2 JAM2 JARID2 JDP2 JMJD1C JMY JUN JUNB JUND KAT2B KAT7 KCNJ10 KCNJ2 KCNK13 KCNN4 KCNQ4 KCTD10 KDM1A KDM3A KDM3B KDM5A KDM5B KDM6B KDR KHDRBS1 KHDRBS2 KIDINS220 KIFAP3 KISS1 KIT KITLG KL KLB KLC1 KLF1 KLF11 KLF15 KLF16 KLF17 KLF2 KLF3 KLF4 KLF5 KLF6 KLF7 KLHL2 KLHL21 KLHL42 KLK4 KLK6 KLRC2 KMT2A KNG1 KPNA2 KRAS L2HGDH LAMA4 LAMC1 LAMC2 LAMP2 LAMTOR5 LARP1 LASP1 LCAT LCK LCN2 LCOR LDB1 LDLR LECT2 LEF1 LEP LEPR LETMD1 LGALS1 LGALS3 LGALS3BP LIF LILRB1 LIMA1 LIN28A LIPE LLGL2 LMNA LMNB1 LMO2 LNPEP LONP1 LOX LOXL1 LOXL2 LPAR2 LPIN1 LPL LPXN LRP1 LRP6 LRP8 LRPAP1 LRRC8C LSM10 LTBR LTF LY6E LYN MACROH2A1 MAD2L2 MAF1 MAFB MAGEA4 MAGED1 MAOA MAP2K1 MAP2K2 MAP2K3 MAP2K4 MAP2K6 MAP2K7 MAP3K1 MAP3K12 MAP3K14 MAP3K21 MAP3K3 MAP3K5 MAP3K7 MAP4K4 MAPK1 MAPK10 MAPK11 MAPK12 MAPK13 MAPK14 MAPK15 MAPK3 MAPK8 MAPK8IP1 MAPK8IP2 MAPK8IP3 MAPK9 MAPT MARCHF3 MARCHF5 MARK4 MAS1 MAT1A MAT2A MAT2B MAX MAZ MBD2 MBD3 MBIP MBNL1 MBNL3 MC3R MCAM MCRS1 MDC1 MDFI MDK MDM2 MDM4 MECOM MECP2 MED1 MED12 MED13 MED13L MED14 MED16 MED24 MED28 MED4 MEF2A MEF2C MEF2D MEFV MELK MEMO1 MEN1 MET MEX3A MFAP2 MFAP4 MFGE8 MFN2 MGP MIA MIF MITF MKI67 MKNK1 MKX MLLT11 MLX MLXIPL MMP1 MMP12 MMP2 MMP9 MOAP1 MOV10L1 MRAS MRGPRX1 MRPS18B MRTFA MRTFB MSC MSI2 MSRA MST1 MST1R MSTN MSX1 MTA1 MTA2 MTA3 MTDH MTF1 MTHFR MTOR MTUS1 MUC4 MUCL1 MUSK MYB MYBL2 MYBPC3 MYC MYCN MYD88 MYF5 MYF6 MYH11 MYL11 MYL2 MYLK2 MYO1C MYOC MYOCD MYOD1 MYOG N4BP1 N4BP2L2 NAB2 NACA NAE1 NAGLU NAMPT NANOG NAP1L2 NASP NAT8 NBN NCF1 NCOA1 NCOA2 NCOA3 NCOA4 NCOR1 NCOR2 NCSTN NDN NDRG1 NDST1 NDST2 NEB NECAB3 NEDD4 NEDD9 NEFL NEK10 NEK2 NEK4 NELFB NET1 NEUROD1 NEUROD2 NEUROG1 NF2 NFAT5 NFATC3 NFATC4 NFE2L2 NFE2L3 NFIC NFIL3 NFIX NFKB1 NFKB2 NFKBIA NFYA NFYB NFYC NGB NGF NGFR NGLY1 NHERF1 NHLH2 NKX2-1 NKX2-3 NKX2-5 NKX3-1 NKX3-2 NLRC5 NLRP12 NMB NME1 NME3 NOC2L NOG NOS1 NOS2 NOS3 NOSTRIN NOTCH1 NOTCH2 NOTCH3 NOTCH4 NOX4 NPC1 NPPA NPPB NPR1 NPS NPSR1 NPVF NQO1 NR0B2 NR1D2 NR1H2 NR1H3 NR1H4 NR1I3 NR3C1 NR3C2 NR4A1 NR4A2 NR4A3 NR5A2 NR6A1 NRAS NRBP2 NRDE2 NREP NRF1 NRG1 NRG2 NRP2 NRXN1 NSA2 NSD3 NSF NSUN6 NT5E NTF3 NTF4 NTRK1 NTRK2 NUDT16L1 NUDT2 NUDT21 NUMB NUMBL NUP98 NXF1 OGA OGT OLA1 OLFM2 OLR1 OMG OR51E1 OSM OSMR OSTM1 OXT P2RY1 P2RY2 P2RY6 PABPN1 PADI4 PAF1 PAK1 PAK2 PAK3 PALS1 PARK7 PARP1 PARP2 PARP9 PARPBP PASK PAWR PAX3 PAX5 PAX8 PAXIP1 PBRM1 PBX1 PBX2 PCBP1 PCBP4 PCM1 PCSK9 PCYT1A PDCD4 PDE3A PDE4A PDE4D PDGFA PDGFB PDGFC PDGFRA PDGFRB PDIA6 PDLIM1 PDLIM2 PDPK1 PDPN PDX1 PDZD2 PEA15 PEBP1 PEBP4 PECAM1 PELP1 PEMT PER3 PES1 PEX2 PFKFB3 PFKFB4 PFN1 PGAM1 PGK1 PGR PHF1 PHF2 PIAS1 PIAS2 PICALM PIERCE1 PIK3C3 PIK3CA PIK3CG PIK3R1 PIM3 PIN1 PITX2 PJA1 PKIA PKM PKN1 PKNOX1 PKNOX2 PKP2 PLA2G10 PLA2G2A PLA2G2D PLA2G5 PLAA PLAC8 PLAGL1 PLAT PLAU PLAUR PLCB1 PLCG1 PLCG2 PLD1 PLEC PLEKHO1 PLG PLIN1 PLIN2 PLIN5 PLK1 PLK3 PLN PLPP3 PLSCR1 PMEPA1 PML PMP22 PNN PNPLA2 PNPLA8 PNPT1 PODXL POLDIP3 POLG2 POLR2A POLR2M POLR3G POMC PON1 POR POSTN POU2AF1 POU2F1 POU2F2 POU4F3 POU5F1 PPARA PPARD PPARG PPARGC1A PPARGC1B PPBP PPIA PPID PPIF PPIG PPM1A PPP1CA PPP1R13B PPP1R15B PPP1R18 PPP1R1B PPP2CA PPP2R5E PPP3CA PPP3CB PPP5C PPY PRAME PRDM1 PRDM16 PRDM4 PRDX1 PRDX3 PRF1 PRKAA1 PRKAA2 PRKAG3 PRKAR2A PRKAR2B PRKCA PRKCB PRKCD PRKCE PRKCQ PRKCZ PRKD1 PRKDC PRKG1 PRKG2 PRL PRLR PRMT1 PRNP PRPF19 PRPF31 PRPF8 PRR5 PRR7 PSEN1 PSEN2 PSMB11 PSMC3IP PSME3 PTAFR PTBP1 PTBP3 PTCH1 PTCH2 PTEN PTGER1 PTGER2 PTGER4 PTGES PTGFR PTGR2 PTGS1 PTGS2 PTH PTH1R PTHLH PTK2 PTK2B PTP4A1 PTPMT1 PTPN11 PTPN23 PTPN3 PTPN6 PTPN9 PTPRA PTPRCAP PTPRR PTTG1 PTX3 PURA PURB PVALB PYCARD PYHIN1 QKI QPCT RAB11FIP1 RAB11FIP3 RAB27A RAB5B RAB7A RAC1 RAC2 RACGAP1 RACK1 RAD21 RAD51AP1 RAD51C RAD9A RADIL RAF1 RALA RALB RALBP1 RAMP3 RANBP2 RANBP9 RAP1A RAPGEF3 RAPGEF4 RARA RARB RARG RARRES2 RASSF1 RASSF3 RASSF5 RASSF7 RASSF8 RB1 RB1CC1 RBBP8 RBFOX1 RBL1 RBL2 RBM17 RBM20 RBM3 RBM39 RBM5 RBPJ RC3H1 RCAN1 RCAN2 RCE1 RCOR1 REL RELA RELB REN RER1 RET RETN RETNLB RETSAT REV1 RFFL RFX1 RFX2 RFX5 RFXANK RFXAP RGCC RGS2 RGS4 RHO RHOA RHOB RHOBTB2 RHOH RHOJ RING1 RLIM RLN2 RNASEH2A RNASEH2B RND2 RND3 RNF126 RNF144B RNF181 RNF20 RNF31 RNF34 RNF40 RNF7 ROCK1 ROCK2 ROR1 RORA RPL13A RPL37 RPL9 RPS15 RPS19 RPS20 RPS4Y1 RPS6KA2 RPS6KA4 RPS6KA5 RPS6KB1 RPSA RPTOR RRM2B RRP1B RSPO1 RSU1 RTKN RTN1 RTN2 RTN3 RTN4 RUNX1 RUNX2 RUNX3 RXFP1 RXRA RXRB RXRG RYK RYR3 S100A1 S100A10 S100A11 S100A14 S100A4 S100A6 S100A8 S100A9 S100B S100P S1PR2 S1PR3 SAA1 SAFB SAFB2 SALL2 SALL4 SAMD4A SATB1 SAV1 SBDS SCAP SCARB1 SCD SCGB1A1 SCGB3A2 SCIN SCML2 SCN1B SCN7A SCNN1B SCUBE3 SCX SDC2 SDC3 SDCBP SDHA SDHB SEC23B SEL1L SELENOS SEMA7A SENP1 SENP3 SERPINA12 SERPINA3 SERPINB5 SERPINE1 SERPINE2 SERPINF1 SERPINH1 SETD2 SETD3 SETX SF1 SF3B1 SFN SFRP1 SFRP4 SFTPA1 SFTPC SGK1 SH2B3 SH3BP2 SH3KBP1 SH3TC2 SHC1 SHC3 SHH SHOX SIGLEC8 SIM1 SIM2 SIN3A SIN3B SIRT1 SIRT3 SIRT6 SIX1 SIX2 SIX4 SIX5 SKI SKIL SKP2 SLC11A2 SLC12A6 SLC13A5 SLC18A2 SLC1A2 SLC1A5 SLC22A5 SLC25A13 SLC29A1 SLC2A1 SLC2A4RG SLC30A7 SLC39A4 SLC3A2 SLC4A1 SLC4A5 SLC6A2 SLC7A5 SLC9A3 SLC9A6 SLU7 SMAD1 SMAD2 SMAD3 SMAD4 SMAD7 SMARCA1 SMARCA4 SMARCA5 SMARCB1 SMARCD1 SMARCD3 SMARCE1 SMC3 SMO SMPX SMTNL1 SMURF2 SNAI1 SNAI2 SNCA SND1 SNRNP70 SNRPA SNRPA1 SNX17 SOAT1 SOCS1 SOCS3 SOD1 SOD2 SORCS1 SORL1 SORT1 SOST SOX10 SOX11 SOX17 SOX2 SOX4 SOX6 SOX7 SOX9 SP1 SP100 SP110 SP2 SP3 SP6 SPAG9 SPARC SPDEF SPHK1 SPHK2 SPI1 SPIB SPOCK1 SPON1 SPP1 SPRED2 SPTAN1 SPTBN1 SPTBN2 SPTLC2 SPZ1 SRA1 SRC SRCAP SRD5A2 SREBF1 SRF SRFBP1 SRGN SRRM1 SRSF1 SRSF2 SRSF3 SSB SSRP1 SSTR2 ST6GAL1 ST6GALNAC1 ST8SIA1 STAM STAT1 STAT3 STAT4 STAT5A STAT5B STAT6 STEAP3 STING1 STK11 STK40 STMN1 STMN2 STRAP STS STUB1 STX3 SUCNR1 SUCO SULF2 SULT1E1 SUPT16H SUV39H1 SYF2 SYK SYNJ1 SYNM SYVN1 TAB1 TACC3 TADA3 TAF12 TAF3 TAF4 TAF4B TAF6 TAL1 TAPBP TARBP2 TARDBP TAX1BP3 TBC1D4 TBK1 TBP TBPL1 TBPL2 TBX5 TBXT TCF12 TCF21 TCF3 TCF4 TCF7L2 TCIRG1 TCL1A TCP1 TEAD1 TEAD2 TEAD3 TEAD4 TENM1 TERF1 TERF2IP TERT TET2 TEX11 TF TFAM TFAP2A TFAP2C TFAP4 TFCP2 TFE3 TFEC TFF3 TFRC TGFA TGFB1 TGFB1I1 TGFB2 TGFB3 TGFBR1 TGFBR2 TGFBR3 TGM2 TH THBS1 THBS4 THRA THRAP3 THRB THY1 TIAM1 TIAM2 TIMP1 TIMP2 TIMP3 TINCR TJP1 TJP2 TLE1 TLR2 TLR3 TLR4 TLR7 TLR9 TMBIM1 TMEM184A TMPO TNC TNF TNFAIP6 TNFRSF12A TNFRSF14 TNFRSF1B TNFRSF9 TNFSF10 TNFSF11 TNFSF12 TNFSF13B TNIP1 TNRC6A TOM1 TOP3A TOPBP1 TOPORS TOR2A TP53 TP53BP2 TP53INP1 TP63 TP73 TPH1 TPPP2 TRAF3IP2 TRAF7 TRAM2 TRAP1 TRB TRD TRDN TREM2 TRERF1 TREX1 TRG TRH TRIM24 TRIM29 TRIM63 TRIM72 TRMT13 TRPC1 TRPC3 TRPM3 TRPM7 TRPM8 TRPS1 TRPV4 TSC1 TSC2 TSC22D1 TSC22D3 TSPYL2 TTC5 TTR TUBB1 TUBB3 TUBG1 TWF2 TWIST1 TWIST2 TXK TXN TXNIP TYMS TYROBP U2AF2 UBA1 UBAP1 UBD UBE2E1 UBE2V1 UBL5 UCHL3 UCN UCP1 UCP2 UHRF1 UIMC1 ULK4 UPF1 UPF2 USF1 USF2 USP1 USP19 USP2 USP22 USP28 USP39 USP42 USP7 UTRN UTS2 UXT VAMP7 VANGL1 VASP VAV1 VAV2 VAV3 VCAM1 VCAN VCP VDAC1 VDR VEGFA VGLL3 VHL VPS26A VPS45 VSIR VTN VWF WASF1 WBP2 WDR13 WDR82 WNT1 WNT11 WNT16 WNT3 WNT3A WNT5A WNT5B WT1 WWC1 WWOX WWTR1 XBP1 XDH XPO7 XRCC5 XRCC6 XRN2 YAP1 YBX1 YEATS4 YES1 YOD1 YWHAB YWHAQ YWHAZ YY1 ZAP70 ZBTB10 ZBTB16 ZBTB17 ZBTB33 ZBTB48 ZBTB49 ZBTB5 ZBTB7A ZBTB7C ZBTB8A ZC3H12C ZDHHC2 ZDHHC21 ZEB1 ZEB2 ZFHX3 ZFP36 ZFP57 ZFYVE16 ZFYVE9 ZIC2 ZMAT3 ZMIZ2 ZMPSTE24 ZNF100 ZNF106 ZNF140 ZNF148 ZNF202 ZNF217 ZNF254 ZNF281 ZNF346 ZNF350 ZNF395 ZNF407 ZNF429 ZNF43 ZNF431 ZNF451 ZNF467 ZNF521 ZNF528 ZNF652 ZNF665 ZNF708 ZNF85 ZNF91 ZXDC
Column: jci-135-173354-s269.xlsx-Comparison_analysis-2000-2022_QIAGEN_All_rights_reserved

Paper: PMC12043086
